Gene lists read by software from the paper's tables and supplementary files (Rummagene). Names were converted to human gene symbols, whatever the organism studied; row order is not kept.

Genes (39): BIRC2 BIRC3 CAMK2A CAMK2B CAMK2D CAMK2G CASP8 CFLAR CYBB CYLD FADD GLUD1 GLUD2 GLUL MAPK8 PPID PYGB PYGL PYGM RBCK1 RIPK1 RIPK3 RNF31 SHARPIN SLC25A31 SLC25A4 SLC25A5 SLC25A6 SPATA2 SPATA2L TNFRSF10A TNFRSF1A TRADD TRAF2 TRAF5 VDAC1 VDAC2 VDAC3 XIAP
Column: 12885_2023_11521_MOESM1_ESM.docx-0-TNF
Caption: Genomes (KEGG) database ( https://www.genome.jp/kegg) [13–15]. The complete gene names are shown in Table **S1**  Supplementary Material 1

Genes (39): AIFM1 BAX BID EIF2AK2 H2AB1 H2AB3 H2AC1 H2AC11 H2AC12 H2AC17 H2AC18 H2AC19 H2AC20 H2AC25 H2AC4 H2AC8 H2AJ H2AX HMGB1 HSP90AA1 HSP90AB1 IRF9 MACROH2A1 MACROH2A2 PARP1 SQSTM1 STAT2 STAT3 STAT4 STAT5A STAT5B STAT6 TICAM1 TICAM2 TLR3 TLR4 TNFAIP3 USP21 ZBP1
Column: 12885_2023_11521_MOESM1_ESM.docx-0-STAT1
Caption: Genomes (KEGG) database ( https://www.genome.jp/kegg) [13–15]. The complete gene names are shown in Table **S1**  Supplementary Material 1

Genes (39): ALOX15 CAPN1 CAPN2 CASP1 CHMP1A CHMP1B CHMP2A CHMP2B CHMP3 CHMP4A CHMP4B CHMP4C CHMP5 CHMP6 CHMP7 DNM1L FTH1 FTL IL1A IL1B IL33 JMJD7-PLA2G4B MAPK9 MLKL NLRP3 PGAM5 PLA2G4A PLA2G4B PLA2G4C PLA2G4D PLA2G4E PLA2G4F PYCARD RNF103-CHMP3 SMPD1 TNFSF10 TRPM7 VPS4A VPS4B
Column: 12885_2023_11521_MOESM1_ESM.docx-0-MAPK10
Caption: Genomes (KEGG) database ( https://www.genome.jp/kegg) [13–15]. The complete gene names are shown in Table **S1**  Supplementary Material 1

Genes (38): BCL2 FAF1 FAS FASLG H2AB2 H2AC13 H2AC14 H2AC15 H2AC16 H2AC6 H2AC7 H2AZ1 H2AZ2 IFNA1 IFNA10 IFNA13 IFNA14 IFNA16 IFNA17 IFNA2 IFNA21 IFNA4 IFNA5 IFNA6 IFNA7 IFNA8 IFNAR1 IFNAR2 IFNB1 IFNG IFNGR1 IFNGR2 JAK1 JAK2 JAK3 PPIA TNFRSF10B TYK2
Column: 12885_2023_11521_MOESM1_ESM.docx-0-H2AC21
Caption: Genomes (KEGG) database ( https://www.genome.jp/kegg) [13–15]. The complete gene names are shown in Table **S1**  Supplementary Material 1

Genes (12): CCL2 CDH1 FAF1 GAPDH HSP90AB1 MMP2 MMP9 PGAM5 PPIA SQSTM1 USP21 VIM
Column: 12885_2023_11521_MOESM1_ESM.docx-1-Reverse_sequence
Caption: Genomes (KEGG) database ( https://www.genome.jp/kegg) [13–15]. The complete gene names are shown in Table **S1**  Supplementary Material 1

Paper: PMC10594920
